Gene lists read by software from the paper's tables and supplementary files (Rummagene). Names were converted to human gene symbols, whatever the organism studied; row order is not kept.

Genes (55): BCL6, CCL2, CCR7, CCR8, CD163, CD19, CD1C, CD2, CD3D, CD3E, CD68, CD79A, CD86, CD8A, CD8B, CEACAM8, CSF1R, CTLA4, FOXP3, GATA3, GZMB, HAVCR2, HLA-DPA1, HLA-DPB1, HLA-DQB1, HLA-DRA, IFNG, IL10, IL17A, IL21, IRF5, ITGAM, ITGAX, KIR2DL1, KIR2DL3, KIR2DL4, KIR2DS4, KIR3DL1, KIR3DL2, KIR3DL3, LAG3, MS4A4A, NOS2, NRP1, PDCD1, PTGS2, STAT1, STAT3, STAT4, STAT5A, STAT5B, STAT6, TBX21, TGFB1, VSIG4
Column: Table9.xlsx-Sheet1-Gene_markers
Caption: Click here for additional data file

Genes (41): CCR8, CD163, CD1C, CD2, CD3E, CD68, CD79A, CD86, CD8A, CD8B, CEACAM8, GZMB, HAVCR2, HLA-DPA1, HLA-DPB1, HLA-DQB1, HLA-DRA, IFNG, IL10, IL17A, IL21, IRF5, ITGAM, KIR2DL1, KIR2DL3, KIR2DS4, KIR3DL1, KIR3DL2, KIR3DL3, LAG3, NOS2, NRP1, PDCD1, STAT1, STAT4, STAT5A, STAT5B, STAT6, STIM1, TGFB1, VSIG4
Column: fmolb-08-744363.nxml--Description
Caption: with between the SNX20 expression and immune cells markers as is show in the **Table 3**  The correlation analysis between SNX20 and different immune cells related gene markersCorB cellCD79ACD8+ T cellCD8BDendritic cellNRP1CD1CHLA-DPA1HLA-DRAHLA-DQB1HLA-DPB1M1 MacrophageIRF5NOS2M2 MacrophageVSIG4CD163MonocyteCD86KIR2DS4KIR3DL3KIR3DL2KIR3DL1Natural killer cellKIR2DL3KIR2DL1NeutrophilsITGAMCEACAM8T cell (general)CD3ECD2T cell exhaustionLAG3HAVCR2GZMBPDCD1TAMIL10CD68TfhIL21Th1STAT4STAT1IFNGTh2STAT6STAT5ATh17IL17ATregCCR8STAT5BTGFB1

Paper: PMC8484765
